Paper: PMC7409490 (part 5 of 5)
Gene lists read by software from the paper's tables and supplementary files (Rummagene). Names were converted to human gene symbols, whatever the organism studied; row order is not kept.

Column: 13045_2020_933_MOESM2_ESM.xlsx-Table_S15-Unnamed_20
Caption: Fifty two NDMM patients were consented with IRB approval for bone marrow aspirates for CD**1**  Additional file 2. Supplementary Information-2
Genes (742): ABCA1, ABCA7, ABHD12, ABHD17A, ABI2, ACACB, ACKR2, ACSL1, ACTA2, ADAM10, ADAMTS14, ADAP1, ADARB1, ADGRB3, ADSL, AFG3L2, AGPAT3, AHCTF1, AIG1, AIP, AJAP1, AKAP1, AKAP10, AKAP7, ALDH3A2, ALKBH6, ANKHD1, ANO5, ANP32A, ANTKMT, AP4E1, APLP2, ARGLU1, ARHGAP42, ARHGEF40, ARL15, ARPC5L, ARRDC4, ARSD, ASB10, ATIC, ATP11A, ATP13A4, ATP2B4, ATP5MJ, AVPR2, BCAR3, BCL11A, BCL6, BIRC2, BIVM, BMAL2, BMP6, BMP7, BMPR2, BNIP3, BNIP3L, BPIFA2, BPTF, BRD3, BRWD1, BTBD10, BUD13, C12orf57, C1orf198, C20orf203, C5AR1, CACNA1F, CACNG6, CADM1, CADM3, CADPS2, CALHM6, CALN1, CAMK1D, CAMSAP2, CANX, CAPN9, CAPRIN1, CARNS1, CBL, CBX3, CBX5, CCAR1, CCDC14, CCDC85A, CCL5, CCND2, CCT6A, CD1D, CD36, CD59, CD81, CDH1, CDH2, CDH23, CDK17, CDK5R2, CDK5RAP2, CDYL2, CEBPG, CELF1, CELF2, CFAP54, CHD2, CHID1, CHMP4B, CHRM1, CIRBP, CLIC6, CLIP3, CLMN, CLN8, CLPP, CLSTN2, CLTA, CLUH, CNKSR1, CNOT10, CNOT6, CNPY3, CNR2, CNTN1, CNTN4, CNTN5, COA7, COBLL1, COL4A5, COL4A6, COL9A2, COTL1, COX7B, COX7C, CRBN, CREBRF, CTDSPL2, CTSC, CTSH, CUL5, CUX1, CXXC5, CYP1B1, DAB2, DCBLD1, DCLK1, DDHD1, DDR1, DDR2, DGKQ, DHFR, DIDO1, DIS3L2, DKC1, DLG1, DMRT2, DMXL1, DNAAF1, DNAH1, DNAJA4, DNAJC1, DNAJC5B, DNLZ, DOCK1, DOCK3, DOCK9, DPP7, DST, DTNA, DUSP7, DYNC2I1, EBF1, EED, EFEMP1, EFNA1, EGFR, EID1, EIF3A, EIF3B, EIF3G, EIF3K, EIF3M, EIF4E3, ELAVL1, ELL, ELOVL7, ENPP2, ENTPD1, ENTPD2, EP300, EPB42, EPHA8, EPHB1, EPHB6, ERC1, ERCC1, ESRRB, ETFA, EXOC3L2, EXOSC5, FA2H, FADS3, FAH, FAM107B, FAM13A, FAM178B, FAM20B, FAM53A, FANCD2, FAS, FBL, FBN3, FBXL18, FBXW10B, FCHO2, FCN1, FCRL5, FER, FGR, FHL1, FLOT1, FNDC3B, FOXN4, FOXO6, FPR1, FUT3, FUT8, FZD3, GALE, GALNT2, GAS2, GBA3, GFM1, GGA1, GGCT, GJB4, GLIS3, GMPS, GNAO1, GNG2, GPATCH1, GPATCH4, GPBP1L1, GPR137B, GPR157, GPR173, GPR180, GPR50, GPR55, GPRC5D, GRID1, GRIP1, GRPEL1, GRSF1, GSDME, GSTM5, GTF2F1, GUCY1A2, GYPA, H1-7, HBM, HBS1L, HCK, HCRTR1, HDDC2, HELLS, HEMK1, HIC2, HIF1A, HIP1, HIPK2, HIVEP3, HLA-DMA, HLA-DPB1, HLA-DQB2, HMGXB4, HNF4A, HRH3, HSP90B1, HTR4, ICAM3, IFI44, IGF2BP3, IGFBP6, IGLL5, IL10RA, IL21R, IL2RA, IL2RB, ILF3, IMMP2L, INPP5E, INSR, IPO7, IQCK, IQSEC3, ISG15, ISL2, ITGA8, ITGAM, ITGB2, ITGB5, ITGB8, ITPRIPL2, ITSN1, JAK2, JMJD1C, KCNE3, KCNG2, KCNH3, KCNMB1, KDM4B, KHDRBS3, KIF5C, KIT, KLHL20, KLHL24, KLHL42, KLK11, KLK4, KMT5B, KRABD3, L3MBTL1, LAMC1, LAPTM4B, LARP4B, LCNL1, LDLRAD4, LGMN, LIG3, LILRA2, LIPT1, LLPH, LMX1A, LPAR5, LRFN3, LRP6, LRRC25, LRRC32, LRRC41, LRRC43, LSM14A, LSM4, LSM7, LTBP1, LTBP3, LTN1, LUC7L3, LYN, LZTS2, LZTS3, MACROH2A1, MAGI2, MAN1A1, MAP1A, MAP4K4, MAP6, MAPK1, MAPK12, MARVELD2, MATR3, MBP, MCC, MCTP2, ME2, MECR, MED1, MEGF11, METRNL, MFHAS1, MGME1, MKLN1, MLIP, MNDA, MORN3, MRO, MRPL20, MRPL22, MRPL34, MRPL54, MSLN, MTAP, MTDH, MTREX, MTSS1, MTUS1, MUC5AC, MXRA7, MYADM, MYEF2, MYEOV, MYO6, MZF1, NAA25, NAA38, NAA40, NADSYN1, NAT10, NAV1, NBEA, NCAPD3, NDNF, NDUFA11, NDUFA13, NDUFA3, NDUFS3, NDUFS7, NEK6, NETO2, NEU1, NFAM1, NFAT5, NIFK, NKAPD1, NKX6-3, NLRP2, NLRP7, NOB1, NOD2, NOL4, NOL4L, NOL9, NOP14, NOS1, NPM1, NPR3, NR3C1, NRG3, NRIP1, NSD1, NT5DC1, NTNG1, NUCKS1, NUDT14, NUDT5, NUFIP2, NUP62, NUP85, NUTM1, ODF2, OLA1, OPA3, OPHN1, OR8B8, OSBP2, OTULINL, OXR1, OXSM, PA2G4, PAICS, PAPPA, PAQR8, PARP10, PARVG, PASK, PAXBP1, PCNT, PDCD2L, PDCD6, PDLIM7, PDZRN4, PFKP, PGLYRP2, PHB1, PIK3C2A, PIK3CB, PIK3R5, PILRA, PIM2, PIP5K1B, PIRT, PITPNC1, PKIG, PLA2G4A, PLAUR, PLBD1, PLCB4, PNKD, POLR2G, POLR2I, POLR3K, POLRMT, POM121C, PPAN, PPIL3, PPP2R2B, PPP6R3, PRC1, PRDM5, PRELP, PRICKLE1, PRKAR2A, PRKCA, PRODH2, PRPF4, PRPF6, PRR5, PRR7, PRRC2C, PRSS21, PRSS8, PSIP1, PSMA4, PTCD3, PTEN, PTPN22, PXDC1, QSER1, QSOX2, QTRT1, RAB14, RAB28, RAB3IL1, RAB6B, RABL6, RALGPS1, RANBP2, RAP1A, RAP1GAP2, RAPGEF4, RAPGEF5, RASEF, RAVER2, RBBP6, RBFOX2, RBMX2, RCAN1, RCN3, RECK, REX1BD, RFK, RFTN1, RFX3, RFX5, RHAG, RHOF, RNASEH2C, RNF111, RNF144A, RNF44, RPL13A, RPL22, RPL24, RPL29, RPL35A, RPL36, RPP40, RPS10, RPS19, RPS20, RPS7, RPSA, RRAGD, RRAS2, RRM2, RSRC1, RTN4R, RTP4, RTP5, RUVBL2, S100A12, SAC3D1, SAE1, SAMD12, SASH1, SAXO1, SBF2, SCAND3, SCYL2, SDHAF2, SEL1L3, SERBP1, SERPINA1, SETBP1, SETD6, SEZ6L2, SF1, SF3A2, SGK1, SGPP1, SGPP2, SHISA8, SKAP2, SKIC8, SLC12A9, SLC16A7, SLC22A17, SLC22A23, SLC22A7, SLC29A1, SLC2A3, SLC37A1, SLC41A2, SLC4A1, SLC67A1, SLC9D1, SLF1, SLTM, SMARCA2, SMARCC1, SMOC1, SMOX, SMPDL3B, SNAPC5, SNCA, SNRNP70, SNRPD2, SNRPG, SNX1, SNX18, SNX5, SNX9, SOCS6, SOCS7, SON, SORD, SOX13, SPARC, SPEF2, SPICE1, SPSB1, SPTAN1, SRFBP1, SSBP4, ST14, ST6GAL1, ST8SIA3, STAB1, STARD9, STAT5B, STK40, STOML2, SUB1, SUSD1, SVIL, SWAP70, SYN2, TALDO1, TBC1D16, TBCEL, TCF3, TCL1A, TEK, TFAP2A, TFDP2, TFE3, TFRC, TGM3, TGM7, THBD, THOC2, THOP1, TIPIN, TJP1, TKT, TLR3, TMBIM6, TMEM108, TMEM163, TMEM220, TMEM259, TMTC2, TMX2, TNFAIP2, TNFRSF14, TNFRSF18, TNS1, TOMM5, TOP1MT, TOPBP1, TP53I11, TPM4, TRAPPC5, TRIM13, TRIM14, TRIM50, TRIO, TRIQK, TRMT10C, TRNT1, TRPM6, TTBK1, TTC39A, TTC7B, TUBGCP5, TUBGCP6, TUT7, TYMP, TYROBP, UBAC1, UBXN8, UGT8, UHRF1, UNC13B, UNC93B1, UQCC3, UQCR11, USP31, UTP14A, VASH1, VDR, VILL, VNN2, VPS33B, WDFY4, WDR18, WDR41, WDR64, WDR83OS, WFIKKN2, ZBED3, ZBTB43, ZBTB44, ZC3H8, ZDHHC21, ZFAND4, ZFC3H1, ZFR, ZIM2, ZNF121, ZNF136, ZNF26, ZNF292, ZNF367, ZNF419, ZNF420, ZNF43, ZNF45, ZNF479, ZNF507, ZNF529, ZNF536, ZNF561, ZNF564, ZNF566, ZNF717, ZNF789, ZNF79, ZNF81, ZNF843, ZNRF1, ZNRF3, ZSWIM6

Column: 13045_2020_933_MOESM2_ESM.xlsx-Table_S16-Unnamed_0
Caption: Fifty two NDMM patients were consented with IRB approval for bone marrow aspirates for CD**1**  Additional file 2. Supplementary Information-2
Genes (939): ABCA7, ABI3BP, ABL2, ABLIM2, ACKR2, ACOXL, ACP5, ACSL1, ACSL3, ACTA2, ACTR3B, ADAMTS14, ADAP1, ADAR, ADARB1, ADNP, AEN, AFG3L2, AGO2, AHCTF1, AIMP1, AJAP1, AKAP10, AKAP13, AKAP7, ALAS1, ALDH1L2, ALG12, ALG9, ALMS1, ALS2CL, AMMECR1, ANAPC10, ANKEF1, ANKRD17, ANKRD50, ANKRD6, ANO7, AP4E1, APOBEC3G, AQR, ARAP3, ARFGEF3, ARGLU1, ARHGAP28, ARHGAP35, ARHGAP4, ARHGAP42, ARHGEF3, ARL15, ARL6, ARMH1, ARNT2, ARPC5L, ASH1L, ATAD2, ATAD2B, ATF7, ATP10B, ATP11B, ATP13A4, ATP2A3, ATP6V0C, ATP8B1, AVPR2, AXL, BASP1, BCAN, BCAR3, BCOR, BEST2, BICD2, BIVM, BLOC1S6, BMF, BMP6, BMP8B, BMPR2, BNIP3, BPIFA2, BPTF, BRCC3, BRI3BP, BRWD1, BTBD3, BTNL9, BUB1, C1orf21, C20orf203, C2orf76, C5AR1, C5orf63, CA1, CACNA1F, CACNA2D4, CADPS2, CALCRL, CAMSAP2, CAPRIN1, CARNS1, CBL, CBX3, CBX5, CCAR1, CCDC127, CCDC14, CCDC169, CCDC187, CCDC6, CCDC85A, CCDC88A, CCL5, CCNB1IP1, CCND1, CCND2, CCT3, CCT6A, CD1D, CD200, CD36, CD46, CD81, CD93, CD99L2, CDCA7L, CDH1, CDH23, CDK5R2, CDYL2, CEACAM3, CEBPG, CELF2, CENPN, CENPV, CEP164, CEP350, CGGBP1, CHD7, CHRM1, CHRNA1, CHST15, CHSY3, CIB2, CISH, CKS1B, CLIC6, CLIP3, CLSTN2, CLTA, CMA1, CMPK2, CMTM4, CNOT10, CNTLN, COA7, COBLL1, COL11A2, COL4A5, COLGALT2, COPS6, CORO1B, COTL1, COX15, COX7B, COX7C, CREB3L1, CREBZF, CSE1L, CSNK1G1, CTPS1, CTSA, CTSB, CTSH, CTSS, CUL4B, CUL5, CUX1, CXXC5, CYFIP1, CYP1B1, DCAF10, DCBLD1, DCBLD2, DCC, DCP1A, DEFB123, DENND3, DENND6B, DEPTOR, DFFB, DHRS9, DHX15, DIDO1, DIRAS1, DIS3L2, DKC1, DLG1, DMRT2, DMXL1, DNAAF1, DNAH1, DNAH3, DNAH7, DNAJA4, DNMT1, DOCK1, DPH6, DPY19L3, DPY19L4, DRC8, DST, DTNA, DTX3L, DUSP22, DUSP4, DUSP7, EBF1, EBNA1BP2, EFCAB7, EFNA1, EGFR, EHBP1, EHMT2, EID1, EIF3A, EIF4G3, ELAVL1, ENAH, ENO1, ENPP2, ENTPD2, EP300, EP400, EPB42, EPG5, EPHA4, EPHA8, EPHB6, EPS8, ERCC1, ESRRB, ESRRG, EXOC3L2, EXOSC3, FADS3, FAH, FAM133A, FAM178B, FAM20B, FAR2, FBXL18, FBXW2, FCN1, FCRLB, FER, FFAR2, FGD5, FGF13, FGR, FKTN, FLVCR1, FLVCR2, FNDC3B, FOLR1, FOSB, FOXN1, FOXN4, FOXP2, FPR1, FRRS1L, FRYL, FUBP1, FUT3, FXR1, GABRB2, GALNT2, GAPVD1, GART, GAS2, GCNT2, GDF5, GFM1, GFM2, GGCT, GGCX, GINS1, GLIS3, GM2A, GMCL1, GNA11, GNAL, GNAO1, GNAS, GNG13, GPATCH4, GPM6A, GPR173, GPR50, GPR55, GRIA3, GRID1, GRIP1, GRPEL1, GRSF1, GSAP, GSPT1, GSTO1, GTF2H5, GYPA, H1-7, HDDC2, HEATR3, HEG1, HEPACAM, HERC4, HERC5, HIC2, HIF1A, HIGD1A, HIVEP3, HLA-DMA, HLA-DQB2, HMGCR, HNF4A, HNRNPD, HNRNPLL, HPSE, HRH3, HSPA4, HSPA9, HTR4, IARS1, ID2, ID3, IFI27, IGF2BP3, IGFBP6, IGFL2, IGFLR1, IGLL5, IGSF11, IHO1, IL10RA, IL12RB1, IL1RN, IL21R, IL2RB, IL4R, IL6R, IL6ST, ILF3, IMMP2L, INAFM2, INHBA, INO80D, INPP5E, INSR, IP6K2, IPO5, IQCK, IQSEC3, IRAK2, IREB2, ITGAM, ITGB2, ITGB8, ITPRIPL2, JAK2, JMJD1C, KANK1, KAT2A, KCNG2, KCNJ5, KCNS3, KDELR2, KDM4B, KDM5B, KHDRBS3, KIAA0513, KIAA1217, KIAA1958, KICS2, KIT, KLC3, KLF6, KLHL20, KLHL24, KMT2C, KMT5B, KPNA3, KRABD3, KREMEN1, KRT78, KSR1, LAGE3, LAMTOR4, LARP1, LARS1, LARS2, LCNL1, LDLRAD4, LDLRAP1, LGMN, LGR4, LIG3, LILRA2, LMLN, LMX1A, LPAR5, LRBA, LRFN3, LRP6, LRPPRC, LRRC1, LRRC25, LRRC32, LRRC43, LRRC52, LRRN1, LSAMP, LSM14A, LSM4, LSM7, LYN, LYRM2, LYZ, MAGEC1, MAGEC2, MAGI2, MAN1C1, MAP1LC3A, MAP1LC3B, MAP2, MAP4K4, MAPK12, MAPKBP1, MAPT, MASP1, MAST4, MAT1A, MATR3, MBNL2, MBNL3, MBP, MCAM, MCC, MCM3, MCTP2, MDM2, MDN1, MECR, MED1, MED13L, MED16, MED28, MEGF11, MEX3D, MFAP3L, MFHAS1, MICOS13, MKLN1, MKX, MLLT3, MNDA, MRPL11, MRPL34, MRPL42, MRPS12, MSH2, MSI2, MSL3, MSRB3, MTDH, MTHFSD, MTMR1, MTMR6, MTPAP, MTSS1, MTUS1, MXRA7, MXRA8, MYEF2, MYO6, MYRIP, N4BP2, NAA25, NAA38, NAV1, NBEA, NCAM1, NCAM2, NCEH1, NCLN, NDC1, NDE1, NDNF, NDUFA12, NDUFA3, NDUFA7, NDUFAB1, NDUFS7, NEK1, NELFB, NEO1, NFATC2IP, NFU1, NGRN, NIFK, NIT2, NKAIN2, NKAPD1, NKD1, NKX6-3, NLGN4X, NLRP12, NLRP2, NLRP7, NMD3, NOL4, NOL9, NOP14, NPM1, NPR3, NR3C1, NRG3, NRXN1, NSD1, NSL1, NTPCR, NTRK3, NUCKS1, NUDT14, NUDT5, NUP62, NUP85, NUP88, OASL, OCLN, OLA1, OR1Q1, OR7A5, OR8B8, OSBP2, OSBPL11, OSGEPL1, OSTM1, OTUB1, OXSM, P2RX4, PA2G4, PABIR2, PACSIN2, PANX2, PAPOLG, PAPPA, PARP10, PARP15, PARP8, PARVA, PARVG, PASK, PAXBP1, PCBD2, PCDHB16, PCM1, PCYT1A, PDCD2L, PDCD6, PDCL, PDE12, PDE4B, PDK1, PDLIM5, PDLIM7, PELI2, PFKP, PGLYRP2, PHACTR2, PHB1, PHF21A, PICALM, PIGX, PIK3C2A, PIK3CB, PIK3R1, PILRA, PIRT, PKIG, PLA2G4A, PLAAT3, PLAUR, PLBD1, PLEKHA6, PLXNC1, PMS1, POC5, POFUT2, POLD3, POLR2I, POU2F2, PPP2CA, PPP2R2A, PPP2R2B, PRC1, PRCD, PRDM12, PRDM15, PRDM5, PRELID3B, PRICKLE2, PRKAR2A, PRKCA, PRKCB, PRKG1, PRODH2, PRSS21, PRSS23, PRSS8, PRXL2A, PSAPL1, PSIP1, PSMB4, PSMD2, PSME3, PSMG4, PTAFR, PTGIR, PTPN22, PTPRG, PTPRK, PTPRM, PTS, PURB, PUS7, PXYLP1, QTRT1, R3HDM4, RAB11A, RAB14, RAB6B, RABGAP1L, RANBP2, RAP1A, RAPGEF4, RAPGEF5, RARB, RASA3, RASEF, RASSF6, RBBP6, RBFOX2, RBM15, RBM25, RBM39, RBMS1, RBMX, RC3H2, RCAN1, RCOR3, RDX, RECK, REX1BD, RFK, RFX3, RFX5, RGS3, RHAG, RHOF, RHOJ, RHOU, RIMS3, RNASEH2C, RND3, RNF13, RNF213, ROR2, RPL22, RPL24, RPL35A, RPL39L, RPP14, RPP40, RPS24, RPS7, RPSA, RRAGD, RRBP1, RREB1, RRM2, RSBN1L, RSRC1, RSRP1, RTN4R, RTP5, S100A12, S1PR2, SAC3D1, SACK1A, SAMD12, SAMD3, SAMHD1, SASH1, SATB2, SAXO1, SBSPON, SCAI, SCFD2, SCNN1B, SCTR, SDHC, SEC14L3, SEC16B, SEH1L, SELP, SENP6, SEPHS1, SERPINA1, SERPINB2, SERPINB6, SERPINI1, SETBP1, SETD6, SEZ6L2, SF3B1, SH3RF3, SH3TC1, SHISA8, SHQ1, SIAE, SKAP2, SKIC8, SLC12A9, SLC16A3, SLC17A7, SLC1A7, SLC22A7, SLC24A1, SLC29A1, SLC2A3, SLC35A3, SLC36A1, SLC39A10, SLC4A1, SLC67A1, SLC7A8, SLC9D1, SLCO5A1, SLF2, SLTM, SMAD1, SMAP2, SMARCA2, SMARCC1, SMG1, SMOC1, SMPDL3B, SNCA, SNCAIP, SNRPD1, SNRPG, SNX1, SNX13, SNX9, SOCS7, SON, SORBS3, SP4, SPACA3, SPAG1, SPAG9, SPATA12, SPEF2, SPEN, SPINK4, SPOPL, SPRED2, SPTA1, SPTLC1, SQSTM1, SRFBP1, SRGAP2B, SSBP4, ST14, ST3GAL6, STAB1, STAG2, STAT5B, STEAP1B, STEAP4, STING1, STK3, STK38, STON2, STXBP6, SUB1, SULF2, SV2B, SWAP70, SYN2, SYNGR3, SYNJ2, SYT1, TAFA5, TAGAP, TAGLN2, TANC1, TASOR, TBC1D10A, TBCEL, TBX5, TCF3, TCFL5, TCL1A, TCP10L, TECPR1, TEK, TET3, TEX264, TFAP2A, TFDP2, TFE3, TGM3, THAP6, THEMIS2, THOC2, TJP1, TLR8, TMEM106B, TMEM108, TMEM156, TMEM181, TMEM184B, TMEM192, TMEM260, TMEM50B, TMOD1, TNFAIP2, TNFRSF18, TNRC6C, TNS1, TOMM20, TOMM5, TOPBP1, TP63, TPK1, TPM4, TRA2A, TRAF3IP3, TRIM14, TRIM24, TRIM50, TRIM56, TRIO, TRPM6, TRPV6, TSEN2, TSHZ1, TSN, TSPAN7, TTBK1, TUBGCP6, TUSC3, TXNL1, TYROBP, UBAC1, UBTD2, UBXN8, UNC13B, UPF1, USP14, USP42, UTP14A, UTP15, UTP20, UTP23, UTRN, UVSSA, VARS1, VTA1, WDFY3, WDFY4, WDR12, WDR19, WDR35, WDR4, WDR41, WDR83OS, WDR86, WNT5A, WTAP, XPO4, YAE1, YBEY, YES1, ZBED3, ZBED6, ZBTB38, ZBTB43, ZBTB7A, ZC3H12D, ZC3H4, ZC3HAV1, ZDHHC14, ZFC3H1, ZFR, ZNF106, ZNF124, ZNF169, ZNF232, ZNF26, ZNF275, ZNF280B, ZNF292, ZNF367, ZNF385B, ZNF420, ZNF432, ZNF439, ZNF45, ZNF451, ZNF503, ZNF507, ZNF529, ZNF536, ZNF551, ZNF562, ZNF565, ZNF566, ZNF658, ZNF678, ZNF700, ZNF717, ZNF765, ZNF789, ZNF81, ZNF827, ZNF862, ZNRF3, ZSCAN30

Column: 13045_2020_933_MOESM2_ESM.xlsx-Table_S16-Unnamed_13
Caption: Fifty two NDMM patients were consented with IRB approval for bone marrow aspirates for CD**1**  Additional file 2. Supplementary Information-2
Genes (1014): AAAS, ABCA7, ABHD2, ABI3BP, ABL2, ABLIM2, ACKR2, ACOXL, ACP5, ACSL1, ACSL3, ACTA2, ACTR3B, ADAM9, ADAMTS14, ADAP1, ADAR, ADARB1, ADNP, AEN, AFG3L2, AGO2, AHCTF1, AIMP1, AJAP1, AKAP10, AKAP13, AKAP7, ALAS1, ALDH1L2, ALG12, ALG9, ALMS1, ALS2CL, AMMECR1, ANAPC10, ANKEF1, ANKRD17, ANKRD50, ANKRD6, ANO7, ANTXR1, AP4E1, APOBEC3G, AQR, ARAP3, ARFGEF3, ARGLU1, ARHGAP28, ARHGAP35, ARHGAP4, ARHGAP42, ARHGEF3, ARID1B, ARID4B, ARL15, ARL6, ARMCX4, ARMH1, ARNT2, ARPC5L, ASH1L, ATAD2B, ATF7, ATP10B, ATP11B, ATP13A4, ATP2A3, ATP6V0C, ATP6V0D1, ATP6V0E1, ATP8B1, AVPR2, AXL, BASP1, BAZ2B, BCAN, BCAR3, BCOR, BEST2, BICD2, BIVM, BLOC1S6, BMF, BMP6, BMP8B, BMPR2, BNIP3, BPIFA2, BPTF, BRCC3, BRD3, BRI3BP, BRWD1, BTBD3, BTNL9, BUB1, BUD13, C1orf21, C20orf203, C2orf76, C5AR1, CA1, CACNA1F, CACNA2D4, CADPS2, CALCRL, CAMK1D, CAMSAP2, CARNS1, CBL, CBX5, CCAR1, CCDC127, CCDC14, CCDC169, CCDC6, CCDC85A, CCDC88A, CCL5, CCNB1IP1, CCND1, CCND2, CCT3, CCT6A, CD1D, CD200, CD36, CD46, CD48, CD81, CD93, CD99L2, CDCA7L, CDH1, CDH23, CDK5R2, CDK6, CDYL2, CEACAM3, CELF1, CELF2, CENPN, CENPV, CEP164, CEP350, CEP55, CFLAR, CGGBP1, CHD7, CHRM1, CHRNA1, CHST15, CHSY3, CIB2, CISH, CKS1B, CLDN12, CLIC6, CLIP3, CLSTN2, CLTA, CMA1, CMPK2, CMSS1, CMTM4, CNIH1, CNOT10, CNTLN, COA7, COBLL1, COL11A2, COL4A5, COLGALT2, COPS6, CORO1B, COTL1, COX15, COX7B, COX7C, CRBN, CREB3L1, CREBZF, CSE1L, CSNK1G1, CTPS1, CTSA, CTSB, CTSH, CTSS, CUL4B, CUL5, CUX1, CXXC5, CYFIP1, CYP1B1, DCAF10, DCAKD, DCBLD1, DCBLD2, DCC, DCP1A, DDX17, DEFB123, DENND3, DENND6B, DEPTOR, DFFB, DHRS9, DHX15, DIDO1, DIRAS1, DIS3L2, DKC1, DLG1, DMAC2L, DMRT2, DMXL1, DNAAF1, DNAH1, DNAH3, DNAH7, DNAJA4, DNMT1, DOCK1, DPH6, DPY19L4, DRC8, DST, DTNA, DTX3L, DUSP22, DUSP4, DUSP7, DYNC1H1, EBF1, EBNA1BP2, EFCAB7, EFNA1, EGFR, EHBP1, EHMT2, EID1, EIF3A, EIF3B, EIF4G3, ELAVL1, ELOVL7, ENAH, ENO1, ENPP2, ENTPD2, EP300, EP400, EPB42, EPG5, EPHA4, EPHA8, EPHB6, EPS8, ERI2, ESRRB, ESRRG, EXOC3L2, EXOSC3, FADS3, FAH, FAM133A, FAM169A, FAM178B, FAM186B, FAM20B, FANCI, FAR2, FBL, FBXL18, FBXW2, FCN1, FCRLB, FER, FFAR2, FGD5, FGF13, FGR, FKTN, FLVCR1, FLVCR2, FNDC3B, FNIP2, FOLR1, FOSB, FOXN1, FOXN4, FOXO6, FOXP2, FPR1, FRRS1L, FRYL, FUBP1, FUT3, FXR1, G2E3, GABRB2, GALNT12, GALNT2, GAPVD1, GART, GAS2, GCNT2, GDF5, GFM1, GFM2, GGA1, GGCT, GGCX, GINS1, GLIS3, GM2A, GMCL1, GNA11, GNAL, GNAO1, GNAS, GNG13, GPATCH4, GPM6A, GPR173, GPR50, GPR55, GRIA3, GRID1, GRIP1, GRPEL1, GSAP, GSPT1, GSTO1, GTF2H5, GYPA, H1-7, HACE1, HDDC2, HEATR3, HEG1, HEPACAM, HERC4, HERC5, HIC2, HIF1A, HIGD1A, HIPK2, HIVEP3, HLA-DMA, HLA-DQB2, HMGCR, HNF4A, HNRNPD, HNRNPLL, HPSE, HRH3, HSPA4, HSPA9, HTR4, IARS1, ID3, IFI27, IGF2BP3, IGFBP6, IGFL2, IGLL5, IGSF11, IHO1, IL10RA, IL12RB1, IL1RN, IL21R, IL2RB, IL4R, IL6R, IL6ST, ILF3, IMMP2L, INAFM2, INHBA, INO80D, INPP5E, INSR, IP6K2, IPO5, IQCK, IQGAP2, IQSEC3, IRAK2, IREB2, ITGAM, ITGB2, ITGB8, ITPR2, ITPRIPL2, JAK2, JMJD1C, KANK1, KAT2A, KCNG2, KCNJ5, KCNS3, KDELR2, KDM4B, KDM5B, KHDRBS3, KIAA0513, KIAA1217, KIAA1958, KICS2, KIF2A, KIT, KLC3, KLF6, KLHL20, KLHL24, KMT2C, KPNA3, KRABD3, KREMEN1, KRT78, KSR1, LAGE3, LARP1, LARS1, LARS2, LCNL1, LDLRAD4, LDLRAP1, LGMN, LGR4, LIG3, LILRA2, LMLN, LMX1A, LNPEP, LPAR5, LRBA, LRFN3, LRP6, LRPPRC, LRRC1, LRRC25, LRRC32, LRRC43, LRRC52, LRRN1, LSAMP, LSM14A, LSM4, LSM7, LYN, LYRM2, LYZ, MAGEC1, MAGEC2, MAGI2, MAK16, MAN1A2, MAN1C1, MAP1LC3A, MAP1LC3B, MAP2, MAP3K5, MAP4K4, MAPK1, MAPK12, MAPKBP1, MAPT, MASP1, MAST4, MAT1A, MATR3, MBNL2, MBNL3, MBP, MCAM, MCC, MCM3, MCTP2, MDM2, MDN1, MECR, MED1, MED13L, MED16, MED25, MEGF11, MEX3D, MFAP3L, MFHAS1, MKLN1, MKX, MLLT3, MNDA, MRPL11, MRPL34, MRPL42, MSH2, MSH3, MSI2, MSL3, MSRB3, MTDH, MTFR2, MTHFSD, MTMR1, MTMR6, MTPAP, MTSS1, MTUS1, MXRA7, MXRA8, MYEF2, MYO6, MYRIP, N4BP2, NAA25, NAA38, NAV1, NBEA, NCAM1, NCAM2, NCEH1, NCLN, NCOA2, NDC1, NDE1, NDNF, NDUFA12, NDUFA13, NDUFA3, NDUFA7, NDUFAB1, NDUFAF2, NDUFB1, NDUFS6, NEK1, NELFB, NEO1, NFATC2IP, NGRN, NIFK, NIT2, NKAIN2, NKAPD1, NKD1, NKX6-3, NLGN4X, NLRP12, NLRP2, NLRP7, NMD3, NNT, NOD2, NOL4, NOL9, NOP14, NPM1, NPR3, NR3C1, NRG3, NRXN1, NSD1, NSL1, NTPCR, NTRK3, NUCKS1, NUDT14, NUDT5, NUP62, NUP85, NUP88, OASL, OCLN, OLA1, OR1Q1, OR7A5, OR8B8, OSBP2, OSBPL11, OSGEPL1, OSTM1, OTUB1, OXR1, OXSM, P2RX4, PA2G4, PABIR2, PACSIN2, PAICS, PANX2, PAPOLG, PAPPA, PARP10, PARP15, PARP8, PARVA, PARVG, PASK, PAXBP1, PBX3, PCBD2, PCDHB16, PCM1, PCYT1A, PDCD2L, PDCD6, PDCL, PDE12, PDE4B, PDK1, PDLIM5, PDLIM7, PDPR, PELI2, PFKP, PGLYRP2, PHACTR2, PHB1, PHF21A, PICALM, PIGG, PIGX, PIK3C2A, PIK3CB, PIK3R1, PILRA, PIRT, PKIG, PLA2G4A, PLAAT3, PLAUR, PLBD1, PLEKHA6, PLXNC1, PMS1, POC5, POFUT2, POLD3, POT1, POU2F2, PPIA, PPP2CA, PPP2R2A, PPP2R2B, PRC1, PRCD, PRDM12, PRDM15, PRDM5, PREPL, PRICKLE2, PRIM2, PRKAR2A, PRKCA, PRKCB, PRKD2, PRKG1, PRODH2, PRSS21, PRSS23, PRSS8, PSAPL1, PSIP1, PSMB4, PSMB7, PSMD2, PSME3, PSME4, PSMG4, PTAFR, PTCH1, PTGIR, PTPN22, PTPRG, PTPRK, PTPRM, PURB, PUS7, PXYLP1, QTRT1, R3HDM4, RAB14, RAB6B, RABGAP1L, RANBP2, RAP1A, RAPGEF2, RAPGEF4, RAPGEF5, RARB, RASA3, RASEF, RASSF6, RBBP5, RBBP6, RBFOX2, RBM15, RBM25, RBM39, RBMS1, RBMX, RC3H2, RCAN1, RCOR3, RDX, RECK, REX1BD, RFK, RFX3, RGS3, RHAG, RHOJ, RHOU, RIMS3, RNASEH2C, RND3, RNF13, RNF213, ROR2, RPL22, RPL24, RPL35A, RPL39L, RPP14, RPP40, RPS10, RPS24, RPS7, RPSA, RRAGD, RRBP1, RREB1, RRM2, RSBN1L, RSF1, RSRC1, RTN4R, RUFY3, S100A12, S1PR2, SAC3D1, SACK1A, SAMD12, SAMD3, SAMD4B, SAMHD1, SASH1, SATB2, SAXO1, SBSPON, SCAI, SCFD2, SCN2A, SCNN1B, SCTR, SDHC, SEC14L3, SEC16B, SEH1L, SELP, SENP6, SEPHS1, SERPINA1, SERPINB2, SERPINB6, SERPINB9, SERPINI1, SETBP1, SETD5, SETD6, SEZ6L2, SF3B1, SH3RF3, SH3TC1, SHQ1, SIAE, SKAP2, SKIC8, SLC12A9, SLC16A3, SLC17A7, SLC1A7, SLC22A7, SLC24A1, SLC29A1, SLC2A3, SLC35A3, SLC36A1, SLC38A6, SLC39A10, SLC4A1, SLC67A1, SLC7A8, SLC9D1, SLCO5A1, SLF1, SLF2, SLTM, SMAD1, SMAP2, SMARCA2, SMARCA4, SMARCC1, SMG1, SMOC1, SMPDL3B, SNCA, SNCAIP, SNRPD1, SNRPG, SNX1, SNX13, SNX9, SOCS7, SON, SORBS3, SP4, SPACA3, SPAG1, SPAG9, SPATA12, SPEF2, SPEN, SPIN1, SPIN3, SPINK4, SPOPL, SPRED2, SPTA1, SPTAN1, SPTLC1, SQSTM1, SRFBP1, SSBP4, ST14, ST3GAL6, STAB1, STAG2, STAT5B, STEAP1B, STEAP4, STING1, STK3, STK38, STMN1, STON2, STXBP6, SUB1, SULF2, SV2B, SWAP70, SYN2, SYNGR3, SYNJ2, SYT1, TAFA5, TAGAP, TAGLN2, TANC1, TASOR, TBC1D10A, TBCEL, TBL1XR1, TBX5, TCF3, TCFL5, TCL1A, TCP10L, TECPR1, TEK, TET3, TEX264, TFAP2A, TFDP2, TFE3, TGM3, THAP6, THEMIS2, THOC2, TJP1, TLR8, TMCC1, TMEM106B, TMEM108, TMEM156, TMEM181, TMEM184B, TMEM192, TMEM260, TMEM38B, TMEM50B, TMOD1, TNFAIP2, TNFRSF18, TNPO1, TNRC6C, TNS1, TOMM20, TOMM5, TOP2A, TOPBP1, TP63, TPK1, TPM4, TRA2A, TRAF3IP3, TRIM13, TRIM14, TRIM24, TRIM50, TRIM56, TRIO, TRPM6, TRPV6, TSEN2, TSHZ1, TSPAN7, TTBK1, TTF1, TUBGCP6, TUSC3, TXNL1, TYROBP, UBAC1, UBR5, UBTD2, UBXN8, UHRF1, UNC13B, UPF1, USP12, USP14, USP42, UTP14A, UTP15, UTP20, UTP23, UTRN, UVSSA, VARS1, VAV3, VTA1, WDFY3, WDFY4, WDR12, WDR19, WDR20, WDR33, WDR35, WDR4, WDR41, WDR86, WNT5A, WTAP, XAF1, XPO4, YAE1, YBEY, YES1, ZBED3, ZBED6, ZBTB26, ZBTB35, ZBTB38, ZBTB43, ZBTB7A, ZC3H12D, ZC3H4, ZC3HAV1, ZCCHC24, ZDHHC14, ZFC3H1, ZFR, ZNF106, ZNF124, ZNF169, ZNF232, ZNF26, ZNF275, ZNF280B, ZNF292, ZNF367, ZNF385B, ZNF432, ZNF439, ZNF441, ZNF45, ZNF451, ZNF503, ZNF507, ZNF529, ZNF536, ZNF551, ZNF562, ZNF565, ZNF566, ZNF678, ZNF700, ZNF717, ZNF765, ZNF789, ZNF79, ZNF800, ZNF81, ZNF827, ZNF862, ZNRF3, ZSCAN30, ZSWIM6

Column: 13045_2020_933_MOESM2_ESM.xlsx-Table_S16-Unnamed_20
Caption: Fifty two NDMM patients were consented with IRB approval for bone marrow aspirates for CD**1**  Additional file 2. Supplementary Information-2
Genes (627): ABCA7, ABLIM2, ACKR2, ACP5, ACSL1, ACSL3, ACTA2, ADAMTS14, ADAP1, ADAR, ADARB1, AEN, AFG3L2, AGO2, AHCTF1, AIMP1, AJAP1, AKAP10, AKAP7, ALDH1L2, ALG12, ALMS1, ALS2CL, ANKRD11, ANO7, AP4E1, APOBEC3G, ARAP3, ARFGEF3, ARGLU1, ARHGAP28, ARHGAP42, ARMH1, ARPC5L, ASH1L, ATF7, ATP11B, ATP13A4, ATP6V0D1, ATP6V0E1, AVPR2, AXL, BASP1, BAZ2B, BCAN, BCAR3, BEST2, BIVM, BMP6, BMPR2, BPIFA2, BRD3, BRWD1, BTNL9, BUB1, BUD13, C1orf21, C20orf203, C5AR1, C5orf63, CA1, CACNA1F, CACNA2D4, CALCRL, CAMSAP2, CAPRIN1, CBX3, CBX5, CCAR1, CCDC127, CCDC14, CCDC169, CCDC187, CCDC6, CCDC85A, CCDC88A, CCL5, CCT6A, CD1D, CD36, CD46, CD48, CD81, CD93, CDCA7L, CDH1, CDH23, CDK5R2, CDYL2, CEACAM3, CEBPG, CELF2, CENPN, CENPV, CEP350, CGGBP1, CHRM1, CHST15, CHSY3, CIB2, CKS1B, CLIC6, CLIP3, CLTA, CMA1, CNOT10, COA7, COBLL1, COL11A2, COL4A5, COLGALT2, COPS6, COTL1, CRBN, CREB3L1, CSE1L, CTSB, CTSH, CTSS, CUL5, CXXC5, CYP1B1, DCAF10, DCBLD1, DCP1A, DEFB123, DENND6B, DEPTOR, DHRS9, DHX15, DIDO1, DIS3L2, DKC1, DLG1, DNAAF1, DNAH1, DNAH3, DNAH7, DNAJA4, DNMT1, DOCK1, DPY19L4, DST, DTNA, DTX3L, DUSP4, DUSP7, DYNC1H1, EBF1, EFCAB7, EFNA1, EGFR, EHMT2, EID1, EIF3A, EIF3B, ELAVL1, ENPP2, ENTPD2, EPB42, EPHA8, EPHB6, ERCC1, ESRRB, EXOC3L2, FADS3, FAH, FAM178B, FAM20B, FAR2, FBL, FBXL18, FCN1, FER, FFAR2, FGD5, FGF13, FGR, FLVCR1, FLVCR2, FNDC3B, FOLR1, FOSB, FOXN1, FOXN4, FOXO6, FOXP2, FPR1, FRRS1L, FUBP1, FUT3, GABRB2, GALNT2, GAPVD1, GAS2, GCNT2, GDF5, GFM1, GFM2, GGCT, GINS1, GM2A, GMCL1, GNAL, GNAO1, GNG13, GPATCH4, GPR173, GPR50, GPR55, GRIA3, GRID1, GRIP1, GRPEL1, GRSF1, GSPT1, GYPA, H1-7, HDDC2, HEATR3, HEPACAM, HERC5, HIC2, HIF1A, HIGD1A, HIVEP3, HLA-DMA, HLA-DQB2, HMGCR, HNF4A, HNRNPD, HNRNPLL, HRH3, HSPA9, HTR4, ID2, ID3, IGF2BP3, IGFBP6, IGFL2, IGLL5, IHO1, IL10RA, IL1RN, IL21R, IL2RB, IL4R, IL6R, ILF3, IMMP2L, INAFM2, INHBA, INPP5E, INSR, IQCK, IQSEC3, ITGAM, ITGB2, ITGB8, ITPRIPL2, JMJD1C, KCNG2, KCNJ5, KDM4B, KDM5B, KHDRBS3, KIAA1958, KICS2, KIT, KLC3, KLHL20, KLHL24, KMT2C, KPNA3, KRABD3, KREMEN1, KRT78, KSR1, LAGE3, LAMTOR4, LARS1, LCNL1, LGMN, LIG3, LILRA2, LMX1A, LPAR5, LRFN3, LRP6, LRPPRC, LRRC1, LRRC25, LRRC32, LRRC43, LRRC52, LSM14A, LSM4, LSM7, LYN, LYZ, MAGEC2, MAGI2, MAP1LC3B, MAP4K4, MAPK1, MAPK12, MAPT, MASP1, MAST4, MAT1A, MBP, MCAM, MCC, MCM3, MCTP2, MECR, MED1, MED28, MEGF11, MFHAS1, MICOS13, MKX, MLLT3, MNDA, MRPL34, MRPL42, MRPS12, MSH2, MTAP, MTSS1, MTUS1, MXRA7, MYEF2, MYO6, NAA25, NAA38, NBEA, NCAM2, NDUFA3, NDUFA7, NELFB, NEO1, NFATC2IP, NIFK, NIT2, NKAIN2, NKAPD1, NKD1, NKX6-3, NLRP12, NLRP2, NLRP7, NOL4, NOL9, NOP14, NPM1, NPR3, NRG3, NSD1, NTPCR, NTRK3, NUCKS1, NUDT14, NUDT5, NUP62, NUP85, NUP88, OASL, OCLN, OR1Q1, OR7A5, OR8B8, OSBP2, OTUB1, OXSM, P2RX4, PA2G4, PABIR2, PAICS, PANX2, PAPPA, PARVA, PARVG, PAXBP1, PCDHB16, PCM1, PDCD2L, PDCD6, PDE12, PDK1, PELI2, PFKP, PGLYRP2, PHB1, PICALM, PIK3C2A, PIK3R1, PILRA, PIRT, PKIG, PLA2G4A, PLAUR, PLBD1, PLEKHA6, POLR2I, PPIA, PPP2CA, PPP2R2A, PPP2R2B, PRC1, PRCD, PRDM12, PRDM5, PRELID3B, PRKCA, PRKCB, PRKD2, PRODH2, PRSS21, PRSS23, PRSS8, PRXL2A, PSAPL1, PSIP1, PSMD2, PTAFR, PTPN22, PURB, PUS7, QTRT1, RAB14, RAB6B, RABGAP1L, RAP1A, RAPGEF4, RAPGEF5, RARB, RASEF, RBBP6, RBFOX2, RBM15, RBM25, RC3H2, RCAN1, RCOR3, REX1BD, RFK, RFX5, RHAG, RHOJ, RIMS3, RNASEH2C, RNF13, ROR2, RPL24, RPL35A, RPP40, RPS10, RPS7, RPSA, RREB1, RRM2, RSF1, RSRP1, RTN4R, RTP5, S100A12, S1PR2, SAC3D1, SACK1A, SAMD12, SAMD3, SAMHD1, SASH1, SATB2, SAXO1, SBSPON, SCNN1B, SCTR, SEC14L3, SELP, SEPHS1, SERPINA1, SERPINB2, SERPINB6, SERPINB9, SETBP1, SETD6, SEZ6L2, SF3B1, SH3TC1, SHISA8, SKAP2, SKIC8, SLC12A9, SLC1A7, SLC22A7, SLC29A1, SLC2A3, SLC36A1, SLC38A6, SLC4A1, SLC67A1, SLC7A8, SLC9D1, SLF2, SLTM, SMARCA2, SMARCC1, SMG1, SMOC1, SMPDL3B, SNCA, SNCAIP, SNRPD1, SNRPG, SNX1, SNX13, SOCS7, SON, SPAG1, SPATA12, SPEF2, SPINK4, SPOPL, SPTA1, SPTLC1, SQSTM1, SRFBP1, SSBP4, ST14, STAB1, STAG2, STAT5B, STEAP1B, STEAP4, STING1, STXBP6, SUB1, SV2B, SWAP70, SYN2, SYNJ2, TAGLN2, TASOR, TBC1D10A, TBCEL, TBX5, TCF3, TCFL5, TCL1A, TCP10L, TEK, TFDP2, TFE3, TGM3, THOC2, TJP1, TLR8, TMEM108, TMEM156, TMEM184B, TMOD1, TNFRSF18, TNS1, TOMM20, TOMM5, TOP2A, TOPBP1, TP63, TPM4, TRA2A, TRIM13, TRIM24, TRIM50, TRIM56, TRIO, TRPM6, TRPV6, TSEN2, TTBK1, TYROBP, UBAC1, UBXN8, UNC13B, USP14, UTP14A, UTRN, VARS1, VAV3, VTA1, WDFY4, WDR19, WDR33, WDR4, WDR41, WDR83OS, WDR86, WTAP, XPO4, YES1, ZBED3, ZBTB43, ZBTB7A, ZC3H12D, ZC3HAV1, ZFC3H1, ZFR, ZNF106, ZNF169, ZNF26, ZNF292, ZNF367, ZNF420, ZNF45, ZNF507, ZNF536, ZNF551, ZNF562, ZNF565, ZNF678, ZNF700, ZNF717, ZNF765, ZNF789, ZNF81, ZSCAN30

Column: 13045_2020_933_MOESM2_ESM.xlsx-Table_S21-PRR15; 13045_2020_933_MOESM2_ESM.xlsx-Table_S21-Unnamed_5
Caption: Fifty two NDMM patients were consented with IRB approval for bone marrow aspirates for CD**1**  Additional file 2. Supplementary Information-2
Genes (16): ABHD12, ARID5A, C12orf57, CCDC86, IRF2BPL, ITGB7, JADE1, MAF, NDUFV2, NFIL3, PLA2G15, SH3RF3, SMAD7, SNN, ST3GAL6, ZBTB38
